Source: Rummagene, which extracts columns of genes from supplementary tables. Genes are given as human symbols even where the study used another organism, and not in the table's order.

Genes (10): ATP1A3 FBXO28 GABRG2 GARS1 GFM1 GNB1 KCNT1 MSTO1 SHMT2 SPAST
Column: 41525_2025_Article_493.nxml-Table_1-Gene

Paper: PMC12049463
